Paper: PMC8722291
Source: Rummagene, which extracts columns of genes from supplementary tables. Genes are given as human symbols even where the study used another organism, and not in the table's order.

Column: 12943_2021_1476_MOESM1_ESM.docx-6-Table_S6_The_mass_spectrum_of_proteins_after_circRNA_pull_down
Caption: probe for circCDYL2 (Synbio-Tech, Guangzhou, China) was used for FISH (sequence shown in Table S**1**)  Additional file 1
Genes (10): CAP1, GRB7, PTK2, GSR, DBNL, SLC2A1, EIF5, FKBP4, UGP2, DDX6
